Paper: PMC13692795
Source: Rummagene, which extracts columns of genes from supplementary tables. Genes are given as human symbols even where the study used another organism, and not in the table's order.

Column: vbag217_supplementary_data.pdf-2-PRDX1
Genes (22): NFX1, CYB5A, BGN, ZP1, BANF1, PLEK2, ZNF33B, HELQ, TFR2, DYNLL1, PDCL3, TSPAN15, TUBA1C, CEP68, APOC2, PLPP4, TFCP2L1, HTRA3, CLDN14, SPATA46, OVCH2, AREG
